Source: Rummagene, which extracts columns of genes from supplementary tables. Genes are given as human symbols even where the study used another organism, and not in the table's order.

Genes (6): ADGRV1, CDH23, PCDH15, USH1C, USH1G, WHRN
Column: aud-45-1542.nxml-TABLE_1-Usher_Type; aud-45-1542.nxml-TABLE_1-Hearing_Loss

Genes (9): ADGRV1, CDH23, CLRN1, MYO7A, PCDH15, USH1C, USH1G, USH2A, WHRN
Column: aud-45-1542.nxml-Table_2-Subtype

Genes (8): ADGRV1, CLRN1, MYO7A, PCDH15, USH1C, USH1G, USH2A, WHRN
Column: aud-45-1542.nxml-Table_2-Gene

Genes (7): ADGRV1, CDH23, CLRN1, MYO7A, PCDH15, USH1C, USH2A
Column: aud-45-1542.nxml-Table_3-Gene

Genes (5): CDH23, MYO7A, PCDH15, USH1C, USH2A
Column: aud-45-1542-s001.pdf-0-Gene

Paper: PMC11487040
